Paper: PMC3580500
Source: Rummagene, which extracts columns of genes from supplementary tables. Genes are given as human symbols even where the study used another organism, and not in the table's order.

Column: gb-2012-13-11-r110-S2.XLSX-Sheet1-nonCpG_promoter_genes
Caption: with precisely matched expression levels (Materials and methods; Figure 1a; Additional files 1 and **2**)  Additional file 2Table with the expression-matched groups of CpG and non-CpG promoter genes. Excel file containing the Ensembl identifiers of genes and the corresponding expression values used to generate all the average chromatin profile plots in the main figures  Click here for file
Genes (1408): ITGA4, TAF1B, PNLIPRP1, CASS4, MFN1, HAVCR1, SPARC, CELA1, ATP2B1, CMKLR2, PPEF1, DTNA, SYBU, PPP1R1C, CMTM3, TP53AIP1, GRIP2, GSTM3, ATG9B, SLAMF6, PJA2, RD3, MORF4L2, PDE6A, KCNB2, OPTC, TAF7L, PLEKHM2, CHST4, PWWP3B, DENND10, CP, LDHB, RNF217, PEA15, ADGRG2, ZNF609, B3GNT6, GNB5, SNTB1, MUC3A, SMARCC1, NIPSNAP1, TMED6, FAS, RPTN, DNASE2B, AK3, TAGLN3, RARG, CALD1, UPRT, PHF10, INHA, DENND6B, PKN3, DSE, IP6K3, PILRA, BCL10, C20orf202, BCL11B, ATMIN, SNUPN, SCYL3, GMPPA, CEACAM1, RRH, PIGL, SLC25A26, UTY, TECTB, TCF7L2, AGXT2, OXSM, DTX1, MED13L, RFX5, INHBA, BABAM1, SERPINB7, FCER2, SLC26A4, RCSD1, HTR2A, ZBP1, MYO1G, HSPB7, ZSWIM6, SLAMF1, SLFN12, DCAF5, UPK1A, CFHR5, CTSB, SMC6, FCRL1, SLC25A22, C1orf162, CCDC198, CD101, CADM4, AMBN, TMT1A, TMPRSS15, FLAD1, PLA2G12B, ELOVL1, VNN1, SPMIP9, GORAB, TPD52L2, ANXA9, SPDEF, FBLN5, PLA2G2E, ARMC1, BNIP1, HSD3B2, USP34, FAM107B, CARD8, GLIPR1, RGS6, ZNF704, PDGFB, F7, CYP3A43, NLRP13, RASA1, SPTSSA, AADACL2, NAT1, PSD4, IFI16, SLC9C2, SEC16A, GALNT13, SLC4A9, RENBP, HRH4, PCSK5, NYAP1, GPR153, MYH13, PSTPIP1, SHFL, SULT2B1, AP2B1, SERINC2, CCDC17, ZBTB47, RAPGEF1, PRPH, ZMYM3, ERP27, CSMD1, TAB3, DCDC1, C19orf18, MUC13, CRTAM, SLC39A5, LPIN1, NEU4, CLDN18, MIER3, VCAM1, PHAF1, AKAP7, CASC3, ITIH5, LGALS2, TGM5, DNTT, MYBPH, NUP205, SPATC1L, CD300LB, KLF17, CCDC152, NHERF2, QSOX2, ZNF804A, KLHDC7A, COX7B, PIK3R1, RC3H1, VSIG1, PKNOX2, BBX, BTN3A1, MRPL38, H1-8, ZNF740, UNC5CL, CATSPERB, DISP1, ZNF785, RAB1B, PAQR7, ELF3, FPR3, MMP8, SLC2A12, KDM2A, MBNL2, GBP2, CNPY1, SLC22A14, AHI1, GRM5, CACNB1, CUL4B, VAT1, MOB3C, CLN3, DNMBP, TPP1, KLK1, EXOSC8, WDR49, MAP3K21, EIF1AY, GLIS2, MYO18B, KLKB1, ACOT9, CRNN, TIMD4, CMTM6, CEP128, ICAM3, NFIX, IFRD1, CILP, TMEM119, MAPK10, CHD2, NSG2, FCGR2B, PROKR2, TRPV2, ERN1, OAS1, DEF8, GNAT3, MGAT1, KLRB1, HEXIM1, MACF1, TSPAN31, SERPINA7, CMYA5, TGFBRAP1, CHRNB3, POC1B, CIITA, TIGIT, FAM216B, ABCA9, PLIN1, NDUFA5, NLGN3, PKIA, CPN1, RYBP, AMBP, TG, MRPL23, KCND1, FBXO28, CD4, GTF3C5, BTN2A1, IFIH1, RPS4Y1, CD33, GRIP1, ADAMTS6, BLNK, BIN2, PITPNM2, INSL4, FGB, MYNN, KCNU1, TULP4, GHRH, UBTD2, GPR161, FLG2, IDNK, HBP1, FOXI1, VPS50, PLAAT2, UVRAG, CSF2RA, HOXC13, RBM26, GBE1, LCP1, THSD4, SERPINA1, CD19, KDM6B, CAV3, FAM193A, OPN5, GIMAP2, SERPINB3, IRF2, ADAMTS13, SMPX, DMAP1, NLRP1, NCOR2, CD79A, YWHAB, A4GNT, CCDC112, CLEC1A, RUFY3, AVPR1A, OXA1L, CCDC186, UBE2L6, EPHX3, MARCHF1, SIK1, PTGFR, DENND1C, ABCG1, CCNY, CPZ, SMR3B, DOCK4, ARAP3, ADAMTS8, STK17B, RAB43, SAMD1, FNDC3B, RSAD2, CST9, UBR2, FOXO4, LIN9, SGCZ, ACSBG1, HIVEP3, UQCRC2, FGG, MAD1L1, BMP5, NHLH2, PRR5L, SRGAP1, SLC5A2, MS4A6A, CIMAP1C, TRAF3IP3, APOC1, PDE4C, DOK4, MAP3K7CL, SCN4A, MACROH2A1, CTSS, CBFA2T3, HKDC1, CES3, GJB1, UQCC4, ADGRE1, CTSK, GARIN1B, MME, TSR2, STX8, CD84, DNAJB8, ECHDC3, TREH, HORMAD1, RPS6, WAS, ZNF431, IL11, KCNA7, EPC1, LGALS1, FERMT1, SCN2A, CLEC2B, SCNN1A, PAGE1, RNF213, COPS5, KLK14, KRT3, IMMT, GZMK, IL36RN, NUB1, NUMB, RFX7, VWF, CACNG8, DNAJB12, GYPE, CFP, ASAH2B, SLAMF7, CCSER2, ADGRL4, SLC22A8, CCNJL, ARTN, DDX60, RASA2, SEPTIN9, ARHGEF15, C16orf78, LYPD3, PDE6H, AP2S1, TRIM55, SLC17A7, PLEKHS1, SLC26A9, HSD11B1, CYP11A1, RIN1, BEST4, SERPINA3, SMCHD1, XAF1, KRT20, ATXN7L3, NPHP3, P2RY10, DEFB124, SLC17A6, PRCP, ADNP, PLEKHB2, GULP1, CPA6, SAMD9, HENMT1, R3HDM2, SKIC8, MLC1, INPP5A, MYOF, ALDOC, SPATC1, XCL1, SERPINA12, HSH2D, TSKS, SMUG1, HDGF, KCNE1, OTOF, CD53, LIPJ, FHAD1, GRIK4, GOLGB1, DOCK6, TNIP1, CSTA, STC1, GSTK1, KRT222, FBXO40, CYP1A2, SVIP, AOC2, CARD14, EMP3, ZNF223, GPRIN3, ZNF362, CCL26, IL36B, UBASH3A, SLC28A3, KRT83, ADCY7, USP12, MYOM3, SCN11A, ITM2C, THBS2, CHD1, DMBT1, CSRP3, CTIF, FAM181A, RFPL1, KLRG1, ZSCAN29, MAMSTR, SYNJ2BP, SHC3, KDM2B, MMP2, VPS26A, ENPP2, FAAH2, STEAP1B, EEF1A1, SACK1E, CNGA1, RNASEH2C, NFIB, NMB, MOGAT3, BPGM, IL22, MPZL3, LY6E, YPEL4, PRDX4, DAPP1, TRPM2, PLAT, TRIOBP, RASSF2, C3orf49, SMCO1, FGF13, LMTK3, TFF3, ZNF423, SLC66A3, EPB42, PSMG3, IDI2, SP140, FNDC7, IL7R, GIMAP8, NANOG, TRAM2, COQ7, SPACDR, DNAH17, SLC4A2, C5orf46, ACTR6, VPS51, UNC45B, FCGR3B, BPTF, UGT3A1, SUSD2, GNAT1, PIEZO2, ACAP1, RIT1, IMPG1, USP7, PSTK, TOPORS, TMEM239, RASSF6, TXNRD1, MYOG, UROD, SGK1, COLQ, PLEKHH3, C4orf17, FBLIM1, ZBTB7B, IGSF10, F10, PIP4P2, ZPLD1, GRIA1, TRAF5, VWA3A, FER, XDH, ZNF852, DEFB123, RPP30, MFAP5, LNX1, GFAP, SCN8A, RIC8A, LAMP2, CRYGB, ESR1, RNASEL, PTGES, RNF144A, IL17F, ZNF317, RDH16, GM2A, SLITRK4, TRPM1, DLG3, C10orf90, B4GALNT4, PARP12, TNFRSF14, C4BPB, SDCCAG8, FNDC5, PLA2G5, DENND4C, LIPH, CCDC33, PUS3, GNPDA1, COPS9, SHF, CSF2RB, FHIP2A, PIK3CG, UBE2B, ARHGEF18, MPP7, SUOX, HYI, DERA, MPP4, LSMEM2, EEF1A2, ARHGEF3, VGLL1, CELA2B, FAM111B, TM9SF4, DGLUCY, CSN1S1, CST3, SNAP47, AZGP1, ARL9, TBX19, TNFSF8, CASP14, HAVCR2, PDZD2, FRMD6, DNAJC15, KLK10, SET, SYTL2, DCN, RIOK2, ANKRD50, FURIN, GOT1L1, NLK, IL12RB2, CALN1, PAM, PPP1R14C, SLC17A1, FCAR, ARHGAP17, TAGAP, RABGGTB, NR2F1, CIDEC, ATG4C, MAP1LC3A, TBX10, FMO1, PTP4A1, RGS8, DSC1, ABCC12, TMEM156, TMPRSS4, SPMIP4, KLK4, HECTD3, ETS1, MAST3, OAZ2, PSMC4, TMC1, ZXDB, KRT6A, TNFSF10, TRIM56, L3MBTL3, HHATL, CLEC4G, KIAA0930, SLC41A2, CASP1, COX6B1, STAC3, MAGED2, DBH, ZNF491, PLEKHF1, GALNT11, IL36G, IKZF4, NEGR1, PARP10, ATP1A2, CCN6, IL2RG, PGRMC2, CCDC141, DEFB121, USF1, ADA2, UBE2W, ATP5MC2, KATNAL2, OXTR, SGCA, F13A1, DDN, ITK, SV2A, SAG, UTRN, MYBPC1, KCTD1, CNN2, GJC2, N4BP1, CERCAM, ZMAT2, ACSM5, ARHGEF39, SGPP2, SEMA4D, ZNF155, MSANTD4, SRPX, TNFRSF1A, ADH1B, TRMT2B, RASGEF1A, DCLK3, AGPAT4, MAGEA8, C1R, SUGT1, RARA, PDE11A, CRB1, TMCC1, ZNF430, CSN2, KRT12, ADGRG4, PRG2, PCDHB7, PPP2R5D, NSFL1C, INTS2, PLG, CPA4, PTP4A3, ZNF205, GIPR, TMEM71, TP53, TRAPPC13, WBP1L, IL1RN, GSTO1, ARLN, TLCD3B, EBPL, CRYBG1, TM4SF20, CFHR3, ZNF329, KNL1, PRAM1, C6orf62, KRT13, ITGBL1, SAMD9L, MMP13, SOX13, IL12RB1, IGLON5, ALOX15B, FXYD4, PLA2G2D, LTK, ATXN7L1, MRGPRX2, TOR1AIP1, NEU2, CCR1, BEGAIN, PPIP5K1, FASTKD1, PLAC9, PELO, NAT2, UPP2, VXN, LARS1, CLVS1, SALL2, BEAN1, KLK6, IL18, MPG, PLEKHB1, SLC39A11, RASL11A, PLEKHO1, PBX1, AGR3, TGM4, TSPOAP1, CHRDL2, CD300A, SHISAL1, SLITRK5, PNPLA2, NALF1, HS6ST2, PLPP7, ARHGEF7, NFKBIZ, IL11RA, NAV1, ATP13A3, ILRUN, STS, RGS14, TGOLN2, RANBP6, CCNA1, MYL1, THEMIS, CEACAM7, CUL1, CA11, FOLR2, PRUNE2, CDKAL1, FXYD3, FOXJ3, CD163, NPHS1, SPTB, NNMT, JPH2, FXN, SPATA6L, MAN1C1, CSNK2A2, ARHGAP18, MAP4K1, SLC37A1, RXFP2, CFAP90, FAM194C, AHNAK, SCAND1, PABPN1, PAGE4, GPM6A, MYOC, SRARP, OTOR, PI4KB, SLC22A17, CARD16, KCNA4, CPO, NOXRED1, RDH11, ANK3, IGSF1, AGAP2, WIZ, ROBO4, LAPTM4B, NEK3, PCDH17, FBXO11, CCDC80, ABI3, LRRTM4, BFSP2, GRM4, USP42, CD79B, SPI1, PYROXD2, MOBP, CHEK1, CELA3B, MASP2, CYP2C19, GREB1, KRT9, SELENON, ORC5, BTBD16, KRT34, LYZ, HECW2, CATSPER3, TTC6, RAPGEF2, GZMA, TYRP1, CD5, ZBTB10, NDUFS5, MGST2, ADRB3, DHRS2, CCL17, WWP2, SYTL1, MAN2B1, CXCL8, LARP1, OASL, SPAM1, RTP4, CAMKK2, CSN3, SPATA21, GMFG, CHI3L2, SETD1B, PROC, KRT77, AQP6, C6orf58, PIN4, TEFM, DBN1, CD80, SLC11A1, VAMP3, SLC4A5, DNAH1, HES7, CD3D, GNA11, CD8A, CHM, LIMS1, MRPS30, RNPEPL1, LCA5, RPL38, GALNT8, XIRP2, TCEA2, SNIP1, ARSG, ATP5MC1, CFAP70, CSGALNACT1, CPXM2, LPP, EDNRB, MMRN2, DNASE1L3, DEFB119, HOOK1, KDM5B, UNC13D, CTNND1, DOCK8, SERPINB2, KDM5D, NFRKB, LPAR5, TNS4, SELE, ENPEP, FABP3, IGFBP5, ACBD4, TNPO2, RPL31, WNT16, ATP8B1, TLR7, TRPV3, ADGRE5, MROH6, PRNP, RAB30, SPARCL1, KANSL1, ZBTB8A, HSD17B2, OTUB1, SEMA3A, SPACA3, LRFN1, JAG2, FAR2, SEC16B, RSPO2, MAP4K4, MED6, EMC4, IL6R, ZNF106, SETBP1, CCNB3, LGALS3BP, INO80D, LNPK, IL2RA, PCOLCE, NOD2, ACYP2, ARHGEF2, MRPL48, GAL3ST1, CLDN2, KRAS, BNIPL, C11orf52, ACY3, TMEM212, SETDB1, TRAF3, TMEM123, ANO9, DSG3, RAB31, SLC22A11, WNT8B, EDAR, MMP9, TACC2, TNFRSF19, LRRC4B, DNAL4, SLC67A1, SIRAL2, EXT1, PHF8, F8, GPR61, ITGB2, NCF2, FMOD, PRAMEF12, CACNG3, LRP5, IPO5, DNAJC6, NOVA2, IL20RB, MYL10, FPR1, ALDOB, TLR3, SH2D3C, SUCO, GZMM, ABCD2, SUSD6, LYSMD2, TMPRSS6, DNAJC5B, APOOL, PARVG, RWDD3, CHD8, PGLYRP2, IL1RAPL2, SH3GLB2, HSPG2, SCG5, MAPK8IP3, ASB11, AMHR2, KCNN4, DGKA, LIMD1, CD9, CPAMD8, ITGAE, PEX5, GATA1, NDUFA3, TLR4, SP1, TFEC, NADK, TNRC6C, FILIP1, C20orf203, SLC34A3, MYO16, PFDN1, FCHO1, AGT, PHF11, NCF4, CYTIP, SNAP23, RIN2, MBIP, SPEF1, MRPL1, GIMAP5, NCS1, EPHA1, PTPN6, SPOCK2, ATP10D, DDX1, CPT2, TENT4B, HGSNAT, CYP2C18, ASB4, TRIM46, SLC6A1, STAB2, GBP3, ATOSA, KCNT2, PRDM11, MYCBP2, KRT85, PARM1, P2RX4, SLC14A1, MTHFD1L, RAB3GAP1, CYP2A13, NCKAP1L, GRIA4, CTXN3, LPIN2, CACNA2D4, STX16, BDH1, ZDHHC17, HEPACAM2, LPXN, CRISP1, ZNF185, IVD, DUSP10, SERPINB8, ACOX2, CCDC106, CCR8, KYAT3, ADAMTSL2, DNAJB4, GPATCH4, IL32, POU2F2, ESM1, ZNF592, FYB1, CUL5, TMEM154, ABRACL, AFF3, CD86, EHF, FSTL5, CLEC4C, SMYD1, STING1, SAMD4B, CHRM1, PMP22, MYO7A, FGF23, ODF1, ZRANB1, CLEC10A, ZNF626, TXN2, C1orf116, TBATA, DRC2, RHO, OVGP1, TM2D1, DDX21, TMEM125, ZNF521, PIGR, ASB12, SLC7A8, GCSAM, TRPM6, JMJD7-PLA2G4B, CYLC1, ANO2, TTC39C, ANGPT1, CEP85L, GAREM2, FCER1G, GAL3ST2, FGD3, IFNGR2, PLIN4, SRL, ACSBG2, CDK2AP1, AFP, PLA2G3, CCDC42, IL26, HMCES, NRXN3, KLF8, GBP1, RGS18, NQO1, MS4A3, PMEPA1, RHBDL3, OSBP, ZSWIM1, NOS1, ACSL5, DKC1, IL4, FCMR, EPCIP, ASAH1, TUBAL3, TTLL11, S100A7A, CNR2, COLGALT2, CYP26A1, GTPBP1, ZNF558, CKMT2, TMEM87B, RPL22L1, DLX6, P2RX5, PCLAF, ITGB6, HDHD5, PCGF5, USP44, SLC5A10, TLDC2, SLC15A3, NR3C1, FAM171A1, FCRL3, DCAF12, NEUROD4, C2orf80, HMCN1, VSX1, ADGRG1, TRANK1, CIB4, EXOC3L4, SACS, ITGA2B, THRSP, ZNF197, FAM13A, CYP20A1, CXCR5, SATB1, S100A9, TLK1, PRF1, ZNF92, DNPEP, PANX3, ALPK3, SLC27A5, ZHX3, IL22RA1, TNFRSF10C, NFAT5, TRAT1, CCL20, CNTNAP1, ZNF439, TMEM273, TENM1, PAMR1, B3GNT7, CMKLR1, DDIAS, CKM, BTBD2, CYBB, AKR1B10, FCRL2, RBFOX1, PRICKLE2, NAA11, HOPX, GIMAP7, ADCY3, UCN3, SNRPN, MAML2, ARHGEF6, CASR, SLC22A24, STRIP1, SEC14L3, WDR89, SERPINB11, FYB2, IGFN1, NR1H4, ADH5, LYNX1, NAPSA, KCNH5, ACOD1, URI1, PNCK, RCVRN, INTS6L, MAN2A2, TULP2, BMI1, PPFIBP1, GATAD2A, MLN, HK2, PHACTR1, EGFL7, TOMM40L, GNL3L, CNFN, ZNF682, CASP10, CNTN2, ZBTB18, OR1J2, THEM5, TRERF1, LOXL4, CCDC91, USP46, SP100, NUDT7, AZU1, IGSF22, TANK, RGS1, KRT78, UQCC1, RSPH4A, RCN3, GDF5, WDR19, SLC25A45, PRDM7, CD5L, TVP23C, ICAM2, PRSS37, IL9, KRT15, KIF26A, KLHL12, HAPLN2, CNNM1, IPCEF1, PSMD14, ZBED1, MMRN1, INPP5B, ALDH2, MSANTD3, GAS2, TPD52, CLIP1, PFKM, FBXO9, BLK, TBL1XR1, LCN15, DUSP8, DCTN3

Column: gb-2012-13-11-r110-S2.XLSX-Sheet1-CpG_promoter_genes
Genes (1458): RAPGEF3, ABCD4, CRIP2, TSSC4, FGF12, NXNL2, BPHL, ARID1A, RRAD, FOS, GTF2E2, SPMAP2, FST, PON3, PCSK6, ACOT7, DEPDC4, CEP131, ATL2, SLC25A17, WNT11, ITPRIPL2, AXDND1, RHBDF1, MAP3K20, MSRA, ACVRL1, TMEM183A, TMEM50A, NIPSNAP3B, STOX2, ADA, ZNF496, SLC35G1, CCDC22, TUBGCP3, TWF1, NUCB2, DENND5B, PXDC1, MRPS15, DNAJC22, SSTR1, AVPR1B, IGFBP4, MAST1, SPSB4, PFAS, UFL1, SLC2A6, BBS5, GPBP1L1, G3BP1, UBXN7, RPGR, PDCD4, CNNM3, CITED1, GLI1, PIWIL1, HAP1, CXADR, VAX2, HMGB3, RAB3GAP2, NTRK2, PIM3, NUP107, MBD2, CDC42BPA, BCL7B, PPP1R9A, ST8SIA4, RHEBL1, GCN1, FARP1, ATP8A2, TNFRSF10A, UCK2, TRH, SARM1, SLC47A1, SLC9A3, UQCC6, RGS17, KCNH8, BACE1, CREBL2, GAD2, SOX9, PLAAT3, PPP1R36, VDAC1, SYCE2, ACAP3, SUCLG2, ASZ1, PRKCA, TRAF2, ST6GALNAC6, LRP10, LONRF3, GLI3, MOV10L1, ZPBP, ITPRIP, TOP3B, ZC3H12C, SNAPC5, NR3C2, ARFGEF1, SEC24C, DTD2, SLC2A4, PPP1R15A, SERP2, EPHA2, EFCAB11, OPRD1, TLCD3A, PPT1, DPP6, CCNA2, SLC44A2, REM1, VAMP7, CTBS, SMARCA5, SPO11, TMEM86A, HYKK, DOCK1, PLEKHA7, FRS3, TVP23B, XXYLT1, ZDHHC15, CDC14B, AHDC1, ZNF605, SMAD6, FGF3, MPHOSPH6, COL26A1, FAM161A, ROCK1, ACO1, PRKAA2, HIC1, KRT7, TMEM243, INPP4A, TIPIN, IL1RAP, AACS, CYP24A1, MED15, GPAM, MECP2, CCNE2, DAPK1, DEGS1, CDKL3, LRAT, CATSPERT, CYP4X1, THSD1, CCDC9, CDH3, AGTR1, ZC3HC1, WAPL, WDR48, ESRRG, EDRF1, PARVA, TMEM209, DZIP1, SPRY4, PPP1R2, RGN, MAPK8, PSMD11, HAPLN3, SMAP2, GK, IGSF9, CYYR1, MAPT, TELO2, AOPEP, LRRC3B, ARL10, MXD3, ARID5A, AP1S3, LRBA, CAMSAP3, UNC5C, LRRC74B, PLEKHA3, DEGS2, UBXN10, PCSK9, ACTB, AQP3, CRYGN, SLC7A3, VASH2, DACT3, CCNB1, DPYSL2, SIM1, MDGA2, SYDE2, NMD3, RABIF, GUCY1B1, RBM11, CHST7, BCL2L10, SLC25A10, ACSF2, NEK4, NEBL, COPS7A, THOC7, BOLL, GALNT1, NKD1, DNAJC1, TPGS1, CHIC2, ZSCAN25, CCNB2, SFSWAP, BIRC6, PLPP2, SLC46A2, CDC42SE2, ADAMTS16, MANF, TMED9, TRA2B, ZNF563, ZPBP2, RAPGEFL1, UBP1, SAP18, ESD, AADAT, TMTC2, SECTM1, TBL2, RNF11, ZNF804B, POGK, RASGRP1, ABCB10, GIGYF2, HORMAD2, PPP4C, BATF3, SLC6A11, BLVRB, MFSD1, MOK, TENM4, TBC1D20, IFT43, MPHOSPH8, SNX27, WDR87, SIGMAR1, DEUP1, VAT1L, LMX1A, SLC12A8, EPHX4, WSCD1, CIMIP1, FAR1, GLG1, UBE2R2, RGS7BP, APMAP, TRIM65, SDC1, CATSPERG, CRY2, ZFAND5, RAB9B, BAIAP3, TTK, CDR2L, RMND5B, SPATA18, STIL, PEX26, TMEM267, CDK5, ID2, ZNF420, LZTS1, DIAPH1, CLTA, ITPRID2, PHF20L1, ARHGEF37, DPY30, VEGFC, N4BP3, ERI2, ESCO2, VAPB, POLD3, RBMX2, PLP2, STOML1, MET, ZNF691, ZNF181, STRBP, TAB1, DKKL1, ALS2, COXFA4L2, ASNS, PCDH8, UBE2Q2, UAP1L1, PC, ODAD1, ZMIZ1, GMPR, STRAP, SMIM7, SCIN, SLC39A3, GRID1, ADAMTS5, ADIPOR1, CLMB, SMTN, PKP1, ATRX, PRMT8, ZFAND1, KCNN2, SLK, MAPK8IP2, EGR1, FAM135A, RTN4R, CTNNBL1, SLC25A23, SLC9B2, MRPS9, PLD6, PKHD1L1, NALF2, TRNT1, SEC14L1, TBC1D8, CDH24, SNX7, BST1, TMEM97, ENOX1, ZMAT3, UEVLD, RPN1, PDK4, TOB2, SACM1L, DYNC2I1, IGF2BP2, SLC75A1, FOXG1, ATP5F1D, EPS15, CREBRF, LRRC32, SHTN1, SLC45A1, SAR1A, RAB27B, BUD13, SFXN5, CDK5RAP1, SWAP70, COL6A2, COL15A1, TIAL1, CAMK2D, TDRD1, CELF2, LRRC47, PPP1R37, CACNA1A, ALKBH3, ZNF687, FZD7, FAM219B, CCDC134, ADAM12, ZNF549, POU2F1, ZFP2, MX1, SRPK1, HAX1, TTC29, DYNC1LI2, ZNF787, MED7, CCDC25, RBCK1, NRG3, SLC25A44, IFT70A, NPNT, SNX18, NFKB1, PDLIM4, TRAPPC3, RBM25, GNA12, CCDC85A, CCDC181, UBXN6, ACTN1, NFATC2IP, MTARC1, FBXL3, WWC2, PANK2, MCOLN2, TMLHE, MRPL16, MMP11, ATP6V0E1, SPHKAP, PTPRK, SFT2D1, SSH2, CEP295, CAPN2, ACTN2, UIMC1, SPATA22, ANO5, CLTCL1, SNX11, C2CD2, CYFIP2, ABHD8, HLCS, CDH2, YBX2, WDR11, FEZ2, MED30, SRSF6, B2M, RNF38, NETO2, EPHB2, BEND3, KCNE3, NEK7, PRKACA, SNTA1, RASD2, HPCA, COX14, RAX, MARCHF10, INSL6, AP1S1, THBS4, CDC25C, MGMT, SEC14L2, ZNF215, OLFML2B, ARB2A, SYCE1, ESPL1, ZIC3, UBE3A, RAB32, CLPX, DEPTOR, WNK3, CPQ, FOXN3, NRCAM, TRIM45, CEP350, ANKRD13A, KLHL32, SSH3, ZNF701, AFAP1L2, SNAPIN, CEP68, PELI1, TFRC, IRF6, HSDL2, DLGAP5, PCDH1, KANSL3, NCBP3, OGDHL, SPAG8, SLC9A8, TMEM177, FARSB, ZFYVE9, CNOT9, ZNF778, PTGER2, DSN1, SAMD4A, KIF14, KIF7, NONO, AHCTF1, SPPL3, ASB8, TBC1D15, RBM27, PLEKHN1, TLK2, CCDC66, PRDM14, CCDC90B, SRSF12, UST, FITM2, ERBIN, PLEK2, LRRC61, CTDSP2, SV2B, DAZAP2, RAB6B, CHST15, CSK, NTNG2, PIM1, ITGA9, PCGF6, IFFO2, LTA4H, RFC4, IGSF21, CABLES1, GTPBP8, PITRM1, SUPT16H, CCNG1, MTO1, ARL6IP1, HOXC9, HNRNPC, PAIP2, BMPER, SPC25, CHST6, APTX, FERMT2, USE1, PRRX2, TSPAN2, ABCB8, SMAP1, CYS1, OXGR1, LMTK1, MCC, HOXB9, CTSZ, SEPTIN4, TOR1AIP2, MAP2, SCTR, FAM8A1, PTGR3, CAMTA1, C21orf91, E2F7, PARPBP, DHRS7B, ZDHHC1, IQGAP3, ARHGAP10, CACNA1G, NAT16, DOCK3, BET1, MLXIPL, ARGLU1, C3orf18, REL, INPP5D, TCTN1, RABGGTA, BEND4, GSG1L, CFAP20DC, CCDC160, KIRREL2, ACSL4, CNKSR3, BLOC1S6, PYGL, TAOK3, FNDC1, PRR35, ZNF277, CACNG4, RELN, RFTN1, VCPKMT, BECN1, C9orf40, ZNF70, PPP2R2A, HID1, LMCD1, SLC25A13, DSC2, ZNF560, FAABTP, C3orf70, PLAAT1, STAT3, IL13RA1, IMPACT, USP39, GPR68, ZAR1, CPE, SEC23B, CRLF1, SORBS1, MCAT, PLK5, CIDEA, ATP1A3, LAMB1, KAZALD1, TM2D3, EDA, ZIC2, NCAPG2, TRIM11, PTDSS2, NRDC, TGDS, RAB35, GATM, STIP1, DVL1, CADM2, ZC2HC1A, HSD11B2, TP53RK, TDRD6, SCNN1B, LAMTOR2, ZNF287, HELZ, DEDD, AJAP1, SFXN4, ADAMTS15, FGFR3, POLE2, TXNL1, ATG7, ARMC9, PHOSPHO1, SLMAP, TERF2, CFAP161, GLRA3, BLCAP, GPRASP2, YAP1, ARHGAP11A, DERL3, LDHAL6A, WDR17, SPATA7, NUDT4, PSMD5, DBNDD1, SULT4A1, PRELID2, KPNA1, ONECUT1, PHF19, FZD5, UNC93B1, PARP16, NOTUM, NEFH, OTUD3, ADAMTSL4, SHB, FBXO38, AXIN2, ACSS3, SHISA3, ETNPPL, PTGS2, INTS14, DPH6, LIPG, DLK1, ADPGK, MSH2, SRRM3, TMEM132D, MARCHF8, VSTM2L, ST6GALNAC5, TEX30, PDPN, SLC35F1, NME9, RPS6KL1, MCF2L2, FBXL17, SNX1, RAP2B, HDGFL3, NICN1, RNF207, SLC43A2, CEP70, NSMCE1, KXD1, TMEM108, LRP6, CTNNA1, RAPGEF6, HSF5, MYB, PLA2R1, ZKSCAN5, CCDC81, SPACA1, MLYCD, EFS, OAZ1, DLL1, GRAMD1C, PCNX4, HOATZ, ALG6, CFAP46, PGF, MACIR, SRRT, BMAL2, PBK, PTPRU, TSPAN7, FBXO5, RBP1, FARP2, DIRAS1, SLC35C1, ULK4, MCTP2, GABARAPL1, ENC1, CALM1, FBXO10, RALGAPA1, EDN3, DHDH, SLC27A1, CFAP92, SLC16A1, ZSCAN18, PEMT, TRIM3, CFAP418, HIPK2, CTHRC1, SLC30A10, SFRP4, SLC35A3, PHF7, RNF44, PAQR5, WNT7A, NFE2L3, SHROOM4, ALK, TRIM68, SPDYA, SLC22A16, DPEP3, DPYS, ZNF264, TMEM63C, NAGA, ANKS1B, TEAD1, CDK9, TRAPPC6A, CGGBP1, POLR2H, TARBP1, GLDC, GFI1, ZNF175, NOX4, DESI2, IPO11, CRIM1, TMEM163, VOPP1, THEM6, ADAM23, CFAP251, ARG2, GINS4, TSLIG3C, ARHGEF16, GAPDHS, UGCG, NFKB2, KCNH4, TNPO1, DMXL1, BSCL2, BHLHE40, CYSTM1, COL5A1, ZDHHC23, UNKL, DIAPH3, CBX1, CD46, SCAI, USP49, RBP7, DHX34, SSTR2, EGR2, TMEM9B, RNF34, CNOT11, E2F5, EAPP, KCTD3, DENND4A, WHRN, PPP2R5E, TMEM14C, NRXN2, SLC6A6, FAM171A2, ARAP2, KLF15, NCK2, POU3F2, SCAMP2, POGZ, RNPS1, AURKC, ANKRD12, ARID3A, HAPLN4, MOSMO, STXBP6, DPYSL5, ZNF638, ZNF160, CASKIN1, HBEGF, TMEM120A, TATDN2, TNS2, DOK7, USP5, NEK2, VPS37D, TPD52L1, E2F1, TMC5, POR, MAP3K10, AKAP17A, PARD6G, PARD3B, MARCHF4, SEMA6C, GATB, RPS23, HNRNPR, POLR1G, TIRAP, XYLT2, ADCY2, FOSB, MAEL, ABCC9, RAD23A, KCP, NRIP3, CWF19L1, PNLDC1, ADAMTS19, KCNK10, NDNF, NFATC2, PEX11G, IRS2, IFT52, TBC1D14, RNF7, TOR1A, ALDH4A1, SLC39A8, C18orf21, FANCD2OS, ADORA2B, DACH2, SMAD9, CDC6, ZNF239, GPAT2, HELZ2, CYP27C1, PFKP, MLF1, DOCK5, GCC2, SCGN, MRPS25, MVB12A, NR2F6, FAM13C, FASN, CXorf38, TBCD, RNF114, FOXA3, TTLL1, MSI1, HCN3, CMTM4, MSH6, LMTK2, DEPDC1, COL18A1, SAMD14, PSAT1, ZNF616, WIPF2, NPY4R, TBCEL, WDR86, GRIN3A, HMGCLL1, CLYBL, BOD1, SLC2A13, MTRES1, CEBPG, CNIH2, SERTAD3, SLC6A2, CELF4, TUSC3, C11orf58, LRRC58, KCNJ12, NABP2, CFL1, CRLS1, PLXNA2, LRRC71, SCRN1, C1QTNF2, FLNC, ELOA, GJB2, VPS13C, EFNB2, CRBN, ISM2, PKMYT1, TECPR1, PRKCG, MSL1, ABLIM3, HSPA13, AGA, NEK1, GPR3, MOCS1, ADGRA2, STXBP5L, ZNF101, TSEN15, TTYH3, MDGA1, PICALM, GLB1L2, KPNA5, TTPA, TMEM47, FCHO2, NAF1, PRR14, CCDC170, PPM1L, ATP13A1, RPS6KA6, HERC2, ASPM, YTHDC2, UBE2T, CEMIP, PBX3, HYCC1, H4C8, SHROOM2, DENND3, DISC1, NBAS, ZNF677, CFAP45, CPLANE2, STK33, LRRK1, HROB, EGLN3, PTPDC1, RAB3D, UBASH3B, INPP5K, CLGN, SPNS2, TMEM87A, NTAQ1, TUFM, CABYR, TMED10, NPEPPS, SEZ6, SMAGP, NUMBL, GAL3ST3, CRABP2, MIF4GD, TUBB2A, ZMYM1, GPRIN1, COPS3, NKD2, AP2A2, TROAP, SF3B2, SLC38A1, SAT1, HIF1A, CCT2, SLC10A3, VPS33B, PLD5, GRK2, MCF2, ANKRD13B, DMC1, NAA35, LIMK2, SFMBT2, C2orf68, SLCO4C1, UPF3B, CD276, STAU1, HS1BP3, SACK1D, NIPAL2, GADD45GIP1, SLC22A4, SEZ6L, FBXO25, ANP32B, OTX1, CDS1, CDC42EP4, BMF, DIRAS2, RNF24, HJURP, ZNF32, PDK3, TRAF6, CACNA2D3, WWC3, VANGL2, BICD2, ADAM10, TACC1, PRKCQ, PM20D2, PHKA2, TUT1, CRTC3, SCD5, E2F6, MKRN1, DVL3, ARSI, MED25, DHX35, NTSR1, GABRD, MOGAT1, SLC17A3, CDT1, PAQR3, GDAP1, MYLIP, UCP2, COL12A1, MYPOP, RNF215, NPY2R, RSPH9, TUFT1, NUDT17, RBM47, IRAK1BP1, WSB1, TMBIM4, ADGRV1, CHST3, ZCWPW1, WDR76, TTC39B, CDV3, PDX1, DNAJC28, PLCG2, KCNIP4, VAMP1, NOS1AP, RADIL, RNF41, ASIC1, CNRIP1, WIPI1, GALNT14, ARL17A, LEP, LAMA5, GPRC5C, CTH, ERCC2, ATP1B3, RAMP3, ECT2, CTDSP1, ZNF594, FBXL5, LRIG3, NR0B1, CALCOCO2, MTMR8, ZNF382, ART5, MNS1, BRMS1L, ENTPD2, CLU, ZBTB40, PDZRN3, FEV, RGS9, APC2, ADCY1, E2F3, DUSP22, YEATS4, ETAA1, VTI1B, FXYD6, GIT2, TP73, OSBPL5, ARHGAP36, RBL2, GGCT, CC2D1B, OTUD5, CEP41, CYP2U1, EIF4A2, DUSP18, RPF1, TCEANC, PTPRN2, CARNS1, RGS7, ZDHHC18, EN2, ZSCAN1, SLC25A15, FHL1, GSK3B, FRMD4B, DMRTA2, IRF4, FAM167A, SLC29A1, MAOA, EFCAB14, TNFRSF21, SLC10A4, CCDC47, KL, WDR1, TSPAN15, NIT2, FSCN2, PCOLCE2, PAX6, LACTB, ABCB4, MB21D2, TMED2, KMT5A, MPC1, HPCAL1, GLT1D1, SIPA1L3, GTPBP3, RNF2, ZNF396, TEKT2, C1orf53, PXMP2, SRPK3, FGD1, ELF2, LRRN1, COG6, KLHL25, RSL24D1, CENPF, IGF2R, GRIN2C, ESYT3, ENOSF1, SLC15A4, PIM2, MAPRE2, EIF3A, ARL6, HACD1, ATP1B2, CYRIB, PDLIM5, NRSN1, AVPI1, ZNF557, CISH, SGSM3, ITGB8, PRDM16, RHCG, DNAJC13, NIM1K, TGFBR1, CEP72, TFCP2L1, KCNQ2, CLPP, HOXA1, CACNB4, PGCKA1, ZMAT4, TMPRSS2, CSNK1A1, CDIP1, NXN, FAM50A, CCAR2, ZNF503, NXPH4, DBNL, APCDD1, WNK4, MANEA, FIBCD1, IQSEC3, DUSP4, CDC16, TERT, UCHL1, SORCS3, UBA1, LNPEP, ESRP2, PAX2, DIP2A, USP21, ST3GAL3, FOXN4, INSIG2, WDR36, ADAMTS17, ICE2, FAM89A, SLC30A5, NR4A3, RALGPS1, GINS1, TUBB2B, LDHA, TULP3, KDM4A, ZNF544, ATP12A, CACNA1E, NUP85, ME1, ZNF783, OVOL1, LAMA3, LAMTOR4, CAMKV, RTN4, MYL6B, DNAH11, GPR63, NT5M, CDCA7L, FHIP2B, UBE2Z, MKLN1, REEP6, UBAP1, PAG1, SYT13, NIPAL1, PGBD2, RBM19, AK2, SLC9A2, MAN2C1, ZNF846, EGFL6, TNK1, SLC6A15, SMIM15, UBE3C, FOXJ2, PAQR8, CALU, KSR1, GRP, ZNF460, CEP97, STK35, PACRGL, PRDX1, CCNT2, DYNLT1, RANBP17, SCARA3, EPB41L4A, TEX9, MIB2, PHETA1, HTRA1, PHLDB2, FGF19, PPP6R3, KCNB1, DNMT1, ZNF416, EEIG2, POU4F1, TANC1, ASB1, LRCH1, MKS1, AK4, CXCL14, RLIG1, MAPK11, PDE8A, RYR2, KIDINS220, COL13A1, DCTD, CHURC1-FNTB, CTNND2, ITGA2, RBM17, GMIP, ARMH4, RILPL1, MED26, ETFB, EEF2K, OCIAD1, SLC25A21, ADAMTS20, CBLN2, CNOT6, F2R, DAAM2, POLR1B, STEAP2, CDC20B, ST3GAL2, GFPT1, PPP2R1A, TSC1, ITGB1, DSCC1, ASPNAT, MSI2, UBXN4, RGMB, CA13, SC5D, TSPAN6, DISP3, DIRAS3, CEP152, MIDEAS, FBXO3, EPB41L2, SEMA6A, MAN1B1, S1PR1, SLC8B1, BCKDK, GDAP1L1, IRS4, C1orf198
